Source: Rummagene, which extracts columns of genes from supplementary tables. Genes are given as human symbols even where the study used another organism, and not in the table's order.

Genes (9): C6orf136 HLA-DQB1 LTA GTF2H4 HLA-DOA HLA-DOB HLA-B HLA-DQA2 HLA-DRB5
Column: v1.xml-Table_2-Genes

Paper: PMC13799954
